Source: Rummagene, which extracts columns of genes from supplementary tables. Genes are given as human symbols even where the study used another organism, and not in the table's order.

Genes (5): F5, F3, F7, F2, ATP5PF
Column: 41598_2022_Article_20083.nxml--Participant_identifier
Caption: or severe TBI and ranged from 6 months to 40-years post injury. Due to COVID-**1**  Participant demographicsM1F2F3F4F5F6F7

Paper: PMC9508104
